Paper: PMC6075738 (part 16 of 18)
Gene lists read by software from the paper's tables and supplementary files (Rummagene). Names were converted to human gene symbols, whatever the organism studied; row order is not kept.

Column: NIHMS977848-supplement-6.xlsx-Teratomas_to_Pure_Embryonals-Unnamed_506
Caption: we defined a ranked series of miRNAs that distinguish seminoma, EC, and other NSGCTs (**Table S5**)
Genes (1454): A4GALT AACS AARS2 AASS AATF ABCB8 ABCF2 ABCG2 ABHD12B ACBD7 ACER2 ACHE ACOT13 ACOT4 ACOT7 ACOT8 ACOXL ACSBG2 ACSL6 ACTL8 ACTR3B ACTR6 ACVR1C ADAD2 ADAT3 ADORA2A ADORA2B ADRA2C ADRM1 ADSL AEN AFG1L AGL AGPAT2 AGTRAP AHCYL2 AIFM2 AIRE AK4 AKAP1 AKIRIN1 ALDOA ALG6 ALOX12 ALPG ALPL ALPP ALYREF ANKRD39 ANKRD55 AP1M2 AP1S1 AP2B1 AP2M1 APIP APOBEC3D APOBEC3F APOBEC3G APOC1 APOC4 APOE APOO ARFGEF1 ARG2 ARGFX ARHGAP33 ARHGAP8 ARHGDIG ARHGEF16 ARID3B ARPC1B ARRB1 ARRDC2 ARSL ARX ASH2L ASIC3 ASNS ASPHD1 ASRGL1 ATAD3A ATAD3B ATAD3C ATG10 ATG3 ATG9B ATIC ATP12A ATP23 ATP5F1B ATP5F1C ATP5MC1 ATP5MC3 ATP5ME ATP5MF ATP5PD ATP6V0A4 ATP6V0B ATP6V1G1 ATXN7L1 AUNIP AURKA AURKAIP1 AURKB AVP B3GNT7 B4GALNT2 BAK1 BARX1 BATF3 BAX BBC3 BCAT1 BCL7B BEND3 BFSP2 BHLHE23 BHMT2 BIK BIRC5 BLM BNIP3 BOLA2 BOLA3 BOP1 BORA BRDT BRI3BP BRIX1 BRMS1 BSG BSND BSPRY BTBD18 BTF3L4 BTLA BUD23 BUD31 C10orf95 C12orf56 C12orf60 C1GALT1 C1QBP C2 C2CD4C C2CD5 C5orf47 C5orf58 C7orf57 C9orf40 C9orf85 CA4 CAAP1 CABYR CACYBP CALB1 CAMKV CARD11 CARMIL2 CASQ1 CATSPER3 CATSPERG CATSPERT CATSPERZ CBR3 CBS CCDC124 CCDC137 CCDC172 CCDC59 CCDC63 CCDC81 CCL26 CCNA1 CCNB1 CCNB2 CCNE1 CCNF CCNP CCNQ CCT2 CCT3 CCT5 CCT6A CD1D CD300LB CD320 CD70 CD9 CDA CDC123 CDC20 CDC25A CDC45 CDC6 CDCA7L CDCA8 CDHR1 CDK5 CDK7 CDKL4 CDT1 CEBPZ CENATAC CENPA CENPH CENPN CENPP CENPW CEP78 CETN3 CFAP251 CFAP95 CHAC1 CHAC2 CHCHD2 CHCHD3 CHCHD4 CHEK2 CHFR CHORDC1 CHRM5 CHRNB4 CHST12 CHST4 CHST7 CHST8 CKMT1A CKS1B CKS2 CLC CLCN1 CLDN6 CLEC12B CLEC2L CLEC4G CLEC9A CLN6 CLPB CMSS1 CNIH4 CNMD CNR2 COA6 COA7 COL20A1 COL28A1 COMMD4 COMTD1 COX4I1 COX5A COX5B COX6A1 COX7A1 COX7A2 COX7B COX7C COXFA4 CPLX1 CPNE7 CPSF4 CR1L CRB3 CRIP1 CRIPTO CRIPTO3 CRYBA4 CRYBB1 CRYBB3 CRYGB CSH1 CSH2 CTAGE15 CTAGE4 CTH CTPS1 CTRL CTSV CYCS CYP2S1 DAZAP1 DBF4 DCAF4 DCPH1 DCTN5 DCTPP1 DCUN1D5 DCXR DDIT3 DDT DDX25 DDX31 DDX39A DDX4 DDX43 DDX54 DDX56 DENND3 DENR DESI1 DFFA DHX37 DIAPH2 DISP3 DKC1 DLAT DLEU7 DLG3 DLGAP3 DLGAP5 DLL3 DMRTB1 DNAAF11 DNAJA4 DNAJB6 DNAJC11 DNAJC15 DNAJC2 DNAJC25 DNAJC5G DNAJC7 DND1 DNMT3B DNMT3L DNTT DNTTIP2 DOC2A DOCK6 DPH2 DPH6 DPPA2 DPPA3 DPPA4 DPPA5 DRAXIN DRG1 DSCC1 DTX2 DUS1L DUSP5 DYSF EBNA1BP2 EBP EBPL ECE2 ECPAS EFCAB10 EGR4 EIF2S2 EIF3B EIF3I EIF3K EIF3M EIF4A1 EIF5A EIF5AL1 EIF6 ELOC EMC6 EME1 EMG1 EML2 EN1 ENO1 EPHA8 EPHB4 EPO ERCC6L ERP29 ERRFI1 ESCO1 ESRRA ESRRB ETV4 EVPLL EXD1 EXO1 EXOSC1 EXOSC3 EXOSC4 EXOSC5 EXOSC8 F11 F11R F12 F2RL1 FADS3 FAF1 FAM124A FAM131B FAM133A FAM151A FAM228A FAM9C FASTKD1 FASTKD4 FBXO36 FCGBP FDXR FGD4 FGF19 FGF4 FGFR3 FGFR4 FIBCD1 FKBP4 FLAD1 FLVCR1 FMO5 FOSL1 FOXA3 FOXB2 FOXD3 FOXE3 FOXH1 FOXR1 FRAT1 FRAT2 FSCN1 FUNDC1 FXN FXYD4 FXYD5 FZD5 G6PC3 GAB4 GABARAPL1 GABRB3 GAD2 GADD45A GADD45GIP1 GAL GALNT6 GALR2 GAPDH GARIN1B GARIN5A GBX2 GCAT GCGR GCH1 GCM1 GCNA GCNT2 GCSH GDF3 GDPD2 GEMIN2 GEMIN6 GET4 GFPT1 GINS1 GINS3 GJA10 GJB7 GK GK3 GLB1L3 GLDC GLMN GLRX3 GLS2 GLT1D1 GLUD1 GNL2 GNPNAT1 GOT1 GP5 GPC4 GPN3 GPR19 GPR3 GPRC5D GPRC6A GPX2 GRB7 GRK3 GRM4 GRPEL1 GSG1 GSTO1 GSTZ1 GTPBP8 GTSF1 GUCA1A H1-5 H2AC17 H2BC12 H2BW2 H3C14 H3C4 H3C8 HAP1 HASPIN HCAR1 HCCS HCN2 HDGFL1 HDHD5 HELLS HENMT1 HESX1 HK1 HMGA1 HMGB3 HMMR HMX1 HNRNPAB HORMAD1 HOXA1 HOXB1 HOXC13 HPDL HPRT1 HRG HRK HROB HSBP1L1 HSPA4 HSPA9 HSPD1 HSPE1 HTR1D HTR3A HUS1 HUS1B HYAL4 HYKK HYLS1 HYOU1 HYPK ICOSLG IFITM1 IFITM3 IFRD1 IL13RA2 IL23A IL6 ILRUN IMP4 IMPA2 INA INPP5D IQSEC2 IRX4 ISCA1 ISM2 ISOC2 ITLN2 JADE2 JARID2 JPH3 JPT1 KASH5 KAT7 KCNC4 KCNG3 KCNK12 KDF1 KDM7A KGD4 KHDC1L KHDC3L KIF17 KIF2C KLF17 KLHL17 KLRG2 KNG1 KPNA2 KRT18 KTI12 L1TD1 LAGE3 LARGE2 LARP1B LARS1 LCP1 LDHA LDHB LDHD LDLRAP1 LEFTY1 LHFPL4 LHX3 LIG3 LIM2 LIN28A LIN28B LMAN2 LMNB1 LOXHD1 LPCAT1 LPCAT4 LRP4 LRPPRC LRRC34 LRRC47 LRRC56 LRRC61 LRRC69 LRRIQ4 LRWD1 LSM12 LSMEM2 LSR LUZP4 LY6K LYAR LYPLA2 MAD2L2 MAFA MAGOH MAGOHB MALSU1 MAN1C1 MANEAL MAP3K15 MAP4K1 MATK MBD3L2 MCM10 MCM7 MCRIP2 MCUB MCUR1 MDH2 MEIOB MFSD2B MGST1 MICB MID1IP1 MIF MIIP MIS18A MIX23 MKRN1 MLKL MLN MMP15 MMP17 MMP24 MNMIP1 MOG MOSPD1 MPV17L2 MRM1 MRPL11 MRPL12 MRPL14 MRPL15 MRPL16 MRPL17 MRPL18 MRPL2 MRPL20 MRPL21 MRPL22 MRPL23 MRPL27 MRPL32 MRPL37 MRPL38 MRPL39 MRPL4 MRPL41 MRPL42 MRPL47 MRPL48 MRPL51 MRPL58 MRPS12 MRPS15 MRPS17 MRPS23 MRPS24 MRPS30 MRPS33 MRPS34 MRPS5 MRS2 MRTO4 MS4A15 MSH2 MSH6 MSTO1 MT1A MT1E MT1F MT1G MT1H MT1M MT1X MT2A MTFP1 MTFR2 MTHFD1 MTHFD2 MTHFS MTIF2 MTM1 MTOR MUC12 MUC4 MUTYH MYBBP1A MYBL2 MYCBP MYCN MYH13 MYH7B N4BP3 NAA10 NACC1 NANOG NANOGNB NANS NASP NAT16 NATD1 NCAPD3 NCBP2 NCEH1 NCR1 NDUFA12 NDUFA2 NDUFA6 NDUFA8 NDUFA9 NDUFAB1 NDUFAF4 NDUFAF7 NDUFB11 NDUFB2 NDUFB9 NDUFC2 NDUFS5 NDUFS6 NDUFV2 NEFH NEK3 NF2 NFE2 NFE2L3 NFKB2 NGB NGEF NHP2 NIFK NIP7 NIT2 NKX2-8 NLE1 NLRP11 NLRP12 NLRP2 NLRP4 NLRP7 NME1 NME2 NMI NMRK2 NOBOX NOC2L NOC4L NOCT NODAL NOL7 NOP10 NOP16 NOP2 NOP56 NOP58 NOPCHAP1 NPAS1 NPM1 NPPB NPTX2 NR4A3 NR5A1 NR5A2 NRDC NRG1 NRIP3 NRN1L NRROS NSDHL NSMAF NSUN2 NSUN4 NSUN5 NT5C NTMT1 NUDC NUDT1 NUDT15 NUDT5 NUFIP1 NUP205 NUP37 NUP54 NUP88 NUTM1 NUTM2G NXF2 NYX OAZ3 OGDHL OIP5 OLAH OMA1 OMP OOEP OR1E1 OR3A3 ORAI1 ORC1 ORC6 OTOA OTUD1 OVCA2 OVOL2 OXNAD1 OXT PA2G4 PABPC1L2B PACSIN1 PAGE2B PAICS PAK1IP1 PAPOLB PARK7 PARN PARP1 PARS2 PBDC1 PBX4 PCDHA13 PCED1B PCGF6 PCSK1 PCSK5 PDCD2L PDCL2 PDCL3 PDE6G PDF PDGFA PDHA1 PDHB PDIA4 PDK3 PDSS1 PELP1 PES1 PFAS PFDN2 PFDN4 PFDN6 PFKP PFN1 PGAM1 PGAM4 PGD PGM2 PGP PHB1 PHB2 PHC1 PHF5A PHKA1 PHLDA2 PHLDA3 PHOSPHO1 PIF1 PIGL PIK3CB PIM2 PIN4 PINX1 PIPOX PITPNC1 PITPNM2 PIWIL1 PIWIL3 PKD1L1 PKMYT1 PLA2G10 PLAAT3 PLAC8L1 PLAU PLBD1 PLEKHA8 PLEKHB2 PLK1 PLK3 PLK5 PLLP PMAIP1 PNMA5 PNO1 PNPLA5 POC5 PODXL POLR1C POLR2F POLR2H POLR3G POLR3K POMC POMP POP7 POU3F1 POU5F1 POU5F1B PPA1 PPAN PPARGC1B PPIA PPIF PPIH PPM1G PPM1H PPM1N PPP1CC PPP1R14B PPP1R2C PQBP1 PRAMEF1 PRAMEF11 PRAMEF12 PRAMEF2 PRAMEF20 PRAMEF4 PRAMEF6 PRAMEF8 PRB3 PRDM14 PRDM9 PRDX1 PRELID1 PRIM1 PRKACG PRKCG PROCA1 PROCR PRPS2 PRPSAP1 PRR13 PRR19 PRR22 PRR35 PSAT1 PSEN2 PSMA2 PSMA3 PSMA5 PSMB1 PSMB2 PSMB3 PSMB4 PSMB6 PSMB7 PSMC2 PSMC4 PSMD11 PSMD12 PSMG1 PSMG3 PSMG4 PSORS1C2 PSRC1 PSTK PTCD1 PTCH2 PTDSS2 PTGES2 PTMA PTPN12 PTPRR PTRH2 PTTG1 PUM3 PUS1 PUSL1 PWP2 PYGB PYGL PYM1 QRICH2 RAB15 RAB3B RABGGTB RAC3 RAD51 RAD54L RAN RANBP1 RANGAP1 RAP1GAP2 RASGEF1A RASGRP2 RASL10A RBM15 RBM28 RBM8A RBMXL2 RBPJ RBPMS2 RCC1 RCC2 RECQL4 REEP4 REEP6 RELL2 RENBP RESF1 REXO4 RFC2 RGCC RHEBL1 RHOXF1 RHOXF2B RMND1 RMND5B RNASEH1 RND2 RNF125 RNF126 RNF138 RNF181 RNF19B RNF44 ROMO1 RPA3 RPF2 RPGRIP1 RPL11 RPL12 RPL14 RPL24 RPL26 RPL26L1 RPL35 RPL36A RPL37 RPL38 RPL39 RPL39L RPL3L RPL8 RPLP2 RPP25 RPP40 RPS13 RPS14 RPS21 RPS24 RPS3 RPS8 RPSA RPUSD1 RPUSD3 RRAD RRAS2 RRP1 RRP12 RRP7A RRP9 RRS1 RSKR RTBDN RTP3 RUMY1 RUVBL1 RYR1 SACK1D SACK1F SACK1H SAPCD2 SCGB1D2 SDHB SEC14L4 SEC14L5 SEC61G SEH1L SEMA6A SENP2 SEPHS1 SEPHS2 SERPINB9 SERPINE1 SESN2 SET SF3A3 SH2B2 SH2D3A SH2D5 SHC3 SHISA5 SHISAL2A SHOC1 SHOX SHPK SIGIRR SINHCAF SIRT1 SKA3 SLC12A3 SLC16A1 SLC16A10 SLC16A3 SLC16A9 SLC25A16 SLC25A18 SLC25A29 SLC25A3 SLC25A33 SLC25A35 SLC25A38 SLC25A39 SLC25A44 SLC25A47 SLC25A5 SLC27A4 SLC29A2 SLC30A2 SLC35F2 SLC35F6 SLC39A10 SLC3A2 SLC45A4 SLC47A1 SLC4A11 SLC52A1 SLC52A3 SLC5A5 SLC5A6 SLC66A2 SLC66A3 SLC68A1 SLC6A3 SLC6A6 SLC6A8 SLC7A3 SLC8B1 SLCO1B1 SLCO4A1 SLCO5A1 SLIRP SLX1B SLX9 SMAGP SMN2 SNF8 SNRPA SNRPA1 SNRPB SNRPC SNRPD1 SNRPD3 SNRPF SNRPG SNTG2 SNU13 SNX2 SNX24 SNX5 SNX8 SOWAHD SOX15 SOX2 SP8 SPAG5 SPANXC SPATA22 SPATA24 SPATA31D1 SPATS1 SPC25 SPHK1 SPIC SPINK2 SPINT1 SPINT2 SPMAP2 SPMIP9 SPRED2 SPRY4 SPSB2 SPZ1 SRM SRMS SRRD SSB SSBP1 SSU72 SSX2 SSX4 ST8SIA5 STAG3 STAR STC2 STEAP1B STIL STIP1 STK31 STMN1 STOM STOML2 STRBP SUCLA2 SUGT1 SULT1A3 SULT4A1 SUN3 SURF2 SURF6 SUSD2 SUSD3 SV2C SYAP1 SYCP3 SYN2 SYN3 SYNGR3 SYT12 SYT2 TAF12 TAF13 TAF4B TAF6 TAF7L TALDO1 TARS1 TBC1D23 TBC1D7 TBCA TBCD TBPL2 TCEA1 TCERG1L TCF15 TCF7 TCL1B TCOF1 TDRD1 TDRD6 TDRD9 TEAD4 TEDC1 TENT5B TERF1 TERT TESK2 TESMIN TET1 TEX10 TEX11 TEX13B TEX14 TEX19 TFAP2C TFB1M TFB2M TFCP2L1 TFDP2 TGIF1 TGM7 TGS1 THOC5 TICRR TIGAR TIMCC TIMM10 TIMM13 TIMM44 TIMM50 TIMM8A TIMP4 TJP2 TJP3 TKT TLCD1 TM4SF19 TMC1 TMC7 TMEM154 TMEM160 TMEM183A TMEM31 TMEM41B TMEM52 TMEM69 TMX2 TNFRSF8 TNFSF9 TNNI3 TNNT1 TOE1 TOMM22 TOMM40 TOMM7 TOP1MT TPD52 TPI1 TPO TPRN TPRX1 TPST2 TRAF4 TRIAP1 TRIB3 TRIM28 TRIM43 TRIM49 TRIM58 TRIM60 TRIM61 TRIML2 TRIP13 TRMT1 TRNP1 TRPM2 TSACC TSBP1 TSGA10IP TSKS TSLIG1 TSPAN33 TTC1 TTLL12 TUBA1C TUBA3D TUBB4A TULP2 TXN TXNDC12 TXNDC17 TXNL4A TXNRD1 UBALD2 UBAP2 UBASH3B UBE2C UBE2G1 UBE2S UBE2T UBIAD1 UBQLN1 UCHL3 UGP2 UGT3A2 ULBP1 ULBP2 UMODL1 UMPS UNC13A UNG UPP1 UQCRH UQCRHL USP28 USP32 USP43 USP44 USP6 UTF1 UTP11 UTP14A UTP18 UTP6 UTS2R UXT VAT1 VAV2 VCY VDAC2 VENTX VGF VRK1 VSIG10 VSNL1 WARS1 WDHD1 WDR12 WDR4 WDR5 WDR55 WDR62 WDR74 WDR77 WDR87 WDR97 WIPF3 XRCC2 XTBD1 YARS1 YARS2 YBX2 YEATS4 YIPF4 YRDC ZAR1 ZCCHC9 ZDHHC12 ZDHHC19 ZDHHC23 ZFAND2A ZFP42 ZFP57 ZGRF1 ZIC3 ZMYND19 ZNF100 ZNF101 ZNF138 ZNF157 ZNF165 ZNF208 ZNF215 ZNF232 ZNF257 ZNF273 ZNF280A ZNF296 ZNF394 ZNF398 ZNF483 ZNF492 ZNF525 ZNF552 ZNF560 ZNF57 ZNF578 ZNF589 ZNF593 ZNF600 ZNF675 ZNF676 ZNF680 ZNF682 ZNF695 ZNF696 ZNF716 ZNF878 ZNF90 ZNF92 ZNHIT1 ZSCAN10 ZSCAN2 ZSCAN4 ZSWIM3 ZYG11A

Column: NIHMS977848-supplement-6.xlsx-Teratomas_to_Pure_Embryonals-Unnamed_610
Caption: we defined a ranked series of miRNAs that distinguish seminoma, EC, and other NSGCTs (**Table S5**)
Genes (1454): A4GALT AACS AARS2 AASS AATF ABCB8 ABCF2 ABCG2 ABHD12B ACBD7 ACER2 ACHE ACOT13 ACOT4 ACOT7 ACOT8 ACOXL ACSBG2 ACSL6 ACTL8 ACTR3B ACTR6 ACVR1C ADAD2 ADAT3 ADORA2A ADORA2B ADRA2C ADRM1 ADSL AEN AFG1L AGL AGPAT2 AGTRAP AHCYL2 AIFM2 AIRE AK4 AKAP1 AKIRIN1 ALDOA ALG6 ALOX12 ALPG ALPL ALPP ALYREF ANKRD39 ANKRD55 AP1M2 AP1S1 AP2B1 AP2M1 APIP APOBEC3D APOBEC3F APOBEC3G APOC1 APOC4 APOE APOO ARFGEF1 ARG2 ARGFX ARHGAP33 ARHGAP8 ARHGDIG ARHGEF16 ARID3B ARPC1B ARRB1 ARRDC2 ARSL ARX ASH2L ASIC3 ASNS ASPHD1 ASRGL1 ATAD3A ATAD3B ATAD3C ATG10 ATG3 ATG9B ATIC ATP12A ATP23 ATP5F1B ATP5F1C ATP5MC1 ATP5MC3 ATP5ME ATP5MF ATP5PD ATP6V0A4 ATP6V0B ATP6V1G1 ATXN7L1 AUNIP AURKA AURKAIP1 AURKB AVP B3GNT7 B4GALNT2 BAK1 BARX1 BATF3 BAX BBC3 BCAT1 BCL7B BEND3 BFSP2 BHLHE23 BHMT2 BIK BIRC5 BLM BNIP3 BOLA2 BOLA3 BOP1 BORA BRDT BRI3BP BRIX1 BRMS1 BSG BSND BSPRY BTBD18 BTF3L4 BTLA BUD23 BUD31 C10orf95 C12orf56 C12orf60 C1GALT1 C1QBP C2CD4C C2CD5 C5orf47 C5orf58 C6 C7orf57 C9orf40 C9orf85 CA4 CAAP1 CABYR CACYBP CALB1 CAMKV CARD11 CARMIL2 CASQ1 CATSPER3 CATSPERG CATSPERT CATSPERZ CBR3 CBS CCDC124 CCDC137 CCDC172 CCDC59 CCDC63 CCDC81 CCL26 CCNA1 CCNB1 CCNB2 CCNE1 CCNF CCNP CCNQ CCT2 CCT3 CCT5 CCT6A CD1D CD300LB CD320 CD70 CD9 CDA CDC123 CDC20 CDC25A CDC45 CDC6 CDCA7L CDCA8 CDHR1 CDK5 CDK7 CDKL4 CDT1 CEBPZ CENATAC CENPA CENPH CENPN CENPP CENPW CEP78 CETN3 CFAP251 CFAP95 CHAC1 CHAC2 CHCHD2 CHCHD3 CHCHD4 CHEK2 CHFR CHORDC1 CHRM5 CHRNB4 CHST12 CHST4 CHST7 CHST8 CKMT1A CKS1B CKS2 CLC CLCN1 CLDN6 CLEC12B CLEC2L CLEC4G CLEC9A CLN6 CLPB CMSS1 CNIH4 CNMD CNR2 COA6 COA7 COL20A1 COL28A1 COMMD4 COMTD1 COX4I1 COX5A COX5B COX6A1 COX7A1 COX7A2 COX7B COX7C COXFA4 CPLX1 CPNE7 CPSF4 CR1L CRB3 CRIP1 CRIPTO CRIPTO3 CRYBA4 CRYBB1 CRYBB3 CRYGB CSH1 CSH2 CTAGE15 CTAGE4 CTH CTPS1 CTRL CTSV CYCS CYP2S1 DAZAP1 DBF4 DCAF4 DCPH1 DCTN5 DCTPP1 DCUN1D5 DCXR DDIT3 DDT DDX25 DDX31 DDX39A DDX4 DDX43 DDX54 DDX56 DENND3 DENR DESI1 DFFA DHX37 DIAPH2 DISP3 DKC1 DLAT DLEU7 DLG3 DLGAP3 DLGAP5 DLL3 DMRTB1 DNAAF11 DNAJA4 DNAJB6 DNAJC11 DNAJC15 DNAJC2 DNAJC25 DNAJC5G DNAJC7 DND1 DNMT3B DNMT3L DNTT DNTTIP2 DOC2A DOCK6 DPH2 DPH6 DPPA2 DPPA3 DPPA4 DPPA5 DRAXIN DRG1 DSCC1 DTX2 DUS1L DUSP5 DYSF EBNA1BP2 EBP EBPL ECE2 ECPAS EFCAB10 EGR4 EIF2S2 EIF3B EIF3I EIF3K EIF3M EIF4A1 EIF5A EIF5AL1 EIF6 ELOC EMC6 EME1 EMG1 EML2 EN1 ENO1 EPHA8 EPHB4 EPO ERCC6L ERP29 ERRFI1 ESCO1 ESRRA ESRRB ETV4 EVPLL EXD1 EXO1 EXOSC1 EXOSC3 EXOSC4 EXOSC5 EXOSC8 F11 F11R F12 F2RL1 FADS3 FAF1 FAM124A FAM131B FAM133A FAM151A FAM228A FAM9C FASTKD1 FASTKD4 FBXO36 FCGBP FDXR FGD4 FGF19 FGF4 FGFR3 FGFR4 FIBCD1 FKBP4 FLAD1 FLVCR1 FMO5 FOSL1 FOXA3 FOXB2 FOXD3 FOXE3 FOXH1 FOXR1 FRAT1 FRAT2 FSCN1 FUNDC1 FXN FXYD4 FXYD5 FZD5 G6PC3 GAB4 GABARAPL1 GABRB3 GAD2 GADD45A GADD45GIP1 GAL GALNT6 GALR2 GAPDH GARIN1B GARIN5A GBX2 GCAT GCGR GCH1 GCM1 GCNA GCNT2 GCSH GDF3 GDPD2 GEMIN2 GEMIN6 GET4 GFPT1 GINS1 GINS3 GJA10 GJB7 GK GK3 GLB1L3 GLDC GLMN GLRX3 GLS2 GLT1D1 GLUD1 GNL2 GNPNAT1 GOT1 GP5 GPC4 GPN3 GPR19 GPR3 GPRC5D GPRC6A GPX2 GRB7 GRK3 GRM4 GRPEL1 GSG1 GSTO1 GSTZ1 GTPBP8 GTSF1 GUCA1A H1-5 H2AC17 H2BC12 H2BW2 H3C14 H3C4 H3C8 HAP1 HASPIN HCAR1 HCCS HCN2 HDGFL1 HDHD5 HELLS HENMT1 HESX1 HK1 HMGA1 HMGB3 HMMR HMX1 HNRNPAB HORMAD1 HOXA1 HOXB1 HOXC13 HPDL HPRT1 HRG HRK HROB HSBP1L1 HSPA4 HSPA9 HSPD1 HSPE1 HTR1D HTR3A HUS1 HUS1B HYAL4 HYKK HYLS1 HYOU1 HYPK ICOSLG IFITM1 IFITM3 IFRD1 IL13RA2 IL23A IL6 ILRUN IMP4 IMPA2 INA INPP5D IQSEC2 IRX4 ISCA1 ISM2 ISOC2 ITLN2 JADE2 JARID2 JPH3 JPT1 KASH5 KAT7 KCNC4 KCNG3 KCNK12 KDF1 KDM7A KGD4 KHDC1L KHDC3L KIF17 KIF2C KLF17 KLHL17 KLRG2 KNG1 KPNA2 KRT18 KTI12 L1TD1 LAGE3 LARGE2 LARP1B LARS1 LCP1 LDHA LDHB LDHD LDLRAP1 LEFTY1 LHFPL4 LHX3 LIG3 LIM2 LIN28A LIN28B LMAN2 LMNB1 LOXHD1 LPCAT1 LPCAT4 LRP4 LRPPRC LRRC34 LRRC47 LRRC56 LRRC61 LRRC69 LRRIQ4 LRWD1 LSM12 LSMEM2 LSR LUZP4 LY6K LYAR LYPLA2 MAD2L2 MAFA MAGOH MAGOHB MALSU1 MAN1C1 MANEAL MAP3K15 MAP4K1 MATK MBD3L2 MCM10 MCM7 MCRIP2 MCUB MCUR1 MDH2 MEIOB MFSD2B MGST1 MICB MID1IP1 MIF MIIP MIS18A MIX23 MKRN1 MLKL MLN MMP15 MMP17 MMP24 MNMIP1 MOG MOSPD1 MPV17L2 MRM1 MRPL11 MRPL12 MRPL14 MRPL15 MRPL16 MRPL17 MRPL18 MRPL2 MRPL20 MRPL21 MRPL22 MRPL23 MRPL27 MRPL32 MRPL37 MRPL38 MRPL39 MRPL4 MRPL41 MRPL42 MRPL47 MRPL48 MRPL51 MRPL58 MRPS12 MRPS15 MRPS17 MRPS23 MRPS24 MRPS30 MRPS33 MRPS34 MRPS5 MRS2 MRTO4 MS4A15 MSH2 MSH6 MSTO1 MT1A MT1E MT1F MT1G MT1H MT1M MT1X MT2A MTFP1 MTFR2 MTHFD1 MTHFD2 MTHFS MTIF2 MTM1 MTOR MUC12 MUC4 MUTYH MYBBP1A MYBL2 MYCBP MYCN MYH13 MYH7B N4BP3 NAA10 NACC1 NANOG NANOGNB NANS NASP NAT16 NATD1 NCAPD3 NCBP2 NCEH1 NCR1 NDUFA12 NDUFA2 NDUFA6 NDUFA8 NDUFA9 NDUFAB1 NDUFAF4 NDUFAF7 NDUFB11 NDUFB2 NDUFB9 NDUFC2 NDUFS5 NDUFS6 NDUFV2 NEFH NEK3 NF2 NFE2 NFE2L3 NFKB2 NGB NGEF NHP2 NIFK NIP7 NIT2 NKX2-8 NLE1 NLRP11 NLRP12 NLRP2 NLRP4 NLRP7 NME1 NME2 NMI NMRK2 NOBOX NOC2L NOC4L NOCT NODAL NOL7 NOP10 NOP16 NOP2 NOP56 NOP58 NOPCHAP1 NPAS1 NPM1 NPPB NPTX2 NR4A3 NR5A1 NR5A2 NRDC NRG1 NRIP3 NRN1L NRROS NSDHL NSMAF NSUN2 NSUN4 NSUN5 NT5C NTMT1 NUDC NUDT1 NUDT15 NUDT5 NUFIP1 NUP205 NUP37 NUP54 NUP88 NUTM1 NUTM2G NXF2 NYX OAZ3 OGDHL OIP5 OLAH OMA1 OMP OOEP OR1E1 OR3A3 ORAI1 ORC1 ORC6 OTOA OTUD1 OVCA2 OVOL2 OXNAD1 OXT PA2G4 PABPC1L2B PACSIN1 PAGE2B PAICS PAK1IP1 PAPOLB PARK7 PARN PARP1 PARS2 PBDC1 PBX4 PCDHA13 PCED1B PCGF6 PCSK1 PCSK5 PDCD2L PDCL2 PDCL3 PDE6G PDF PDGFA PDHA1 PDHB PDIA4 PDK3 PDSS1 PELP1 PES1 PFAS PFDN2 PFDN4 PFDN6 PFKP PFN1 PGAM1 PGAM4 PGD PGM2 PGP PHB1 PHB2 PHC1 PHF5A PHKA1 PHLDA2 PHLDA3 PHOSPHO1 PIF1 PIGL PIK3CB PIM2 PIN4 PINX1 PIPOX PITPNC1 PITPNM2 PIWIL1 PIWIL3 PKD1L1 PKMYT1 PLA2G10 PLAAT3 PLAC8L1 PLAU PLBD1 PLEKHA8 PLEKHB2 PLK1 PLK3 PLK5 PLLP PMAIP1 PNMA5 PNO1 PNPLA5 POC5 PODXL POLR1C POLR2F POLR2H POLR3G POLR3K POMC POMP POP7 POU3F1 POU5F1 POU5F1B PPA1 PPAN PPARGC1B PPIA PPIF PPIH PPM1G PPM1H PPM1N PPP1CC PPP1R14B PPP1R2C PQBP1 PRAMEF1 PRAMEF11 PRAMEF12 PRAMEF2 PRAMEF20 PRAMEF4 PRAMEF6 PRAMEF8 PRB3 PRDM14 PRDM9 PRDX1 PRELID1 PRIM1 PRKACG PRKCG PROCA1 PROCR PRPS2 PRPSAP1 PRR13 PRR19 PRR22 PRR35 PSAT1 PSEN2 PSMA2 PSMA3 PSMA5 PSMB1 PSMB2 PSMB3 PSMB4 PSMB6 PSMB7 PSMC2 PSMC4 PSMD11 PSMD12 PSMG1 PSMG3 PSMG4 PSORS1C2 PSRC1 PSTK PTCD1 PTCH2 PTDSS2 PTGES2 PTMA PTPN12 PTPRR PTRH2 PTTG1 PUM3 PUS1 PUSL1 PWP2 PYGB PYGL PYM1 QRICH2 RAB15 RAB3B RABGGTB RAC3 RAD51 RAD54L RAN RANBP1 RANGAP1 RAP1GAP2 RASGEF1A RASGRP2 RASL10A RBM15 RBM28 RBM8A RBMXL2 RBPJ RBPMS2 RCC1 RCC2 RECQL4 REEP4 REEP6 RELL2 RENBP RESF1 REXO4 RFC2 RGCC RHEBL1 RHOXF1 RHOXF2B RMND1 RMND5B RNASEH1 RND2 RNF125 RNF126 RNF138 RNF181 RNF19B RNF44 ROMO1 RPA3 RPF2 RPGRIP1 RPL11 RPL12 RPL14 RPL24 RPL26 RPL26L1 RPL35 RPL36A RPL37 RPL38 RPL39 RPL39L RPL3L RPL8 RPLP2 RPP25 RPP40 RPS13 RPS14 RPS21 RPS24 RPS3 RPS8 RPSA RPUSD1 RPUSD3 RRAD RRAS2 RRP1 RRP12 RRP7A RRP9 RRS1 RSKR RTBDN RTP3 RUMY1 RUVBL1 RYR1 SACK1D SACK1F SACK1H SAPCD2 SCGB1D2 SDHB SEC14L4 SEC14L5 SEC61G SEH1L SEMA6A SENP2 SEPHS1 SEPHS2 SERPINB9 SERPINE1 SESN2 SET SF3A3 SH2B2 SH2D3A SH2D5 SHC3 SHISA5 SHISAL2A SHOC1 SHOX SHPK SIGIRR SINHCAF SIRT1 SKA3 SLC12A3 SLC16A1 SLC16A10 SLC16A3 SLC16A9 SLC25A16 SLC25A18 SLC25A29 SLC25A3 SLC25A33 SLC25A35 SLC25A38 SLC25A39 SLC25A44 SLC25A47 SLC25A5 SLC27A4 SLC29A2 SLC30A2 SLC35F2 SLC35F6 SLC39A10 SLC3A2 SLC45A4 SLC47A1 SLC4A11 SLC52A1 SLC52A3 SLC5A5 SLC5A6 SLC66A2 SLC66A3 SLC68A1 SLC6A3 SLC6A6 SLC6A8 SLC7A3 SLC8B1 SLCO1B1 SLCO4A1 SLCO5A1 SLIRP SLX1B SLX9 SMAGP SMN2 SNF8 SNRPA SNRPA1 SNRPB SNRPC SNRPD1 SNRPD3 SNRPF SNRPG SNTG2 SNU13 SNX2 SNX24 SNX5 SNX8 SOWAHD SOX15 SOX2 SP8 SPAG5 SPANXC SPATA22 SPATA24 SPATA31D1 SPATS1 SPC25 SPHK1 SPIC SPINK2 SPINT1 SPINT2 SPMAP2 SPMIP9 SPRED2 SPRY4 SPSB2 SPZ1 SRM SRMS SRRD SSB SSBP1 SSU72 SSX2 SSX4 ST8SIA5 STAG3 STAR STC2 STEAP1B STIL STIP1 STK31 STMN1 STOM STOML2 STRBP SUCLA2 SUGT1 SULT1A3 SULT4A1 SUN3 SURF2 SURF6 SUSD2 SUSD3 SV2C SYAP1 SYCP3 SYN2 SYN3 SYNGR3 SYT12 SYT2 TAF12 TAF13 TAF4B TAF6 TAF7L TALDO1 TARS1 TBC1D23 TBC1D7 TBCA TBCD TBPL2 TCEA1 TCERG1L TCF15 TCF7 TCL1B TCOF1 TDRD1 TDRD6 TDRD9 TEAD4 TEDC1 TENT5B TERF1 TERT TESK2 TESMIN TET1 TEX10 TEX11 TEX13B TEX14 TEX19 TFAP2C TFB1M TFB2M TFCP2L1 TFDP2 TGIF1 TGM7 TGS1 THOC5 TICRR TIGAR TIMCC TIMM10 TIMM13 TIMM44 TIMM50 TIMM8A TIMP4 TJP2 TJP3 TKT TLCD1 TM4SF19 TMC1 TMC7 TMEM154 TMEM160 TMEM183A TMEM31 TMEM41B TMEM52 TMEM69 TMX2 TNFRSF8 TNFSF9 TNNI3 TNNT1 TOE1 TOMM22 TOMM40 TOMM7 TOP1MT TPD52 TPI1 TPO TPRN TPRX1 TPST2 TRAF4 TRIAP1 TRIB3 TRIM28 TRIM43 TRIM49 TRIM58 TRIM60 TRIM61 TRIML2 TRIP13 TRMT1 TRNP1 TRPM2 TSACC TSBP1 TSGA10IP TSKS TSLIG1 TSPAN33 TTC1 TTLL12 TUBA1C TUBA3D TUBB4A TULP2 TXN TXNDC12 TXNDC17 TXNL4A TXNRD1 UBALD2 UBAP2 UBASH3B UBE2C UBE2G1 UBE2S UBE2T UBIAD1 UBQLN1 UCHL3 UGP2 UGT3A2 ULBP1 ULBP2 UMODL1 UMPS UNC13A UNG UPP1 UQCRH UQCRHL USP28 USP32 USP43 USP44 USP6 UTF1 UTP11 UTP14A UTP18 UTP6 UTS2R UXT VAT1 VAV2 VCY VDAC2 VENTX VGF VRK1 VSIG10 VSNL1 WARS1 WDHD1 WDR12 WDR4 WDR5 WDR55 WDR62 WDR74 WDR77 WDR87 WDR97 WIPF3 XRCC2 XTBD1 YARS1 YARS2 YBX2 YEATS4 YIPF4 YRDC ZAR1 ZCCHC9 ZDHHC12 ZDHHC19 ZDHHC23 ZFAND2A ZFP42 ZFP57 ZGRF1 ZIC3 ZMYND19 ZNF100 ZNF101 ZNF138 ZNF157 ZNF165 ZNF208 ZNF215 ZNF232 ZNF257 ZNF273 ZNF280A ZNF296 ZNF394 ZNF398 ZNF483 ZNF492 ZNF525 ZNF552 ZNF560 ZNF57 ZNF578 ZNF589 ZNF593 ZNF600 ZNF675 ZNF676 ZNF680 ZNF682 ZNF695 ZNF696 ZNF716 ZNF878 ZNF90 ZNF92 ZNHIT1 ZSCAN10 ZSCAN2 ZSCAN4 ZSWIM3 ZYG11A

Column: NIHMS977848-supplement-6.xlsx-Teratomas_to_Pure_Embryonals-Unnamed_714
Caption: we defined a ranked series of miRNAs that distinguish seminoma, EC, and other NSGCTs (**Table S5**)
Genes (1454): A4GALT AACS AARS2 AASS AATF ABCB8 ABCF2 ABCG2 ABHD12B ACBD7 ACER2 ACHE ACOT13 ACOT4 ACOT7 ACOT8 ACOXL ACSBG2 ACSL6 ACTL8 ACTR3B ACTR6 ACVR1C ADAD2 ADAT3 ADORA2A ADORA2B ADRA2C ADRM1 ADSL AEN AFG1L AGL AGPAT2 AGTRAP AHCYL2 AIFM2 AIRE AK4 AKAP1 AKIRIN1 ALDOA ALG6 ALOX12 ALPG ALPL ALPP ALYREF ANKRD39 ANKRD55 AP1M2 AP1S1 AP2B1 AP2M1 APIP APOBEC3D APOBEC3F APOBEC3G APOC1 APOC4 APOE APOO ARFGEF1 ARG2 ARGFX ARHGAP33 ARHGAP8 ARHGDIG ARHGEF16 ARID3B ARPC1B ARRB1 ARRDC2 ARSL ARX ASH2L ASIC3 ASNS ASPHD1 ASRGL1 ATAD3A ATAD3B ATAD3C ATG10 ATG3 ATG9B ATIC ATP12A ATP23 ATP5F1B ATP5F1C ATP5MC1 ATP5MC3 ATP5ME ATP5MF ATP5PD ATP6V0A4 ATP6V0B ATP6V1G1 ATXN7L1 AUNIP AURKA AURKAIP1 AURKB AVP B3GNT7 B4GALNT2 BAK1 BARX1 BATF3 BAX BBC3 BCAT1 BCL7B BEND3 BFSP2 BHLHE23 BHMT2 BIK BIRC5 BLM BNIP3 BOLA2 BOLA3 BOP1 BORA BRDT BRI3BP BRIX1 BRMS1 BSG BSND BSPRY BTBD18 BTF3L4 BTLA BUD23 BUD31 C10orf95 C12orf56 C12orf60 C1GALT1 C1QBP C2CD4C C2CD5 C5orf47 C5orf58 C7orf57 C9orf40 C9orf85 CA4 CAAP1 CABYR CACYBP CALB1 CAMKV CARD11 CARMIL2 CASQ1 CATSPER3 CATSPERG CATSPERT CATSPERZ CBR3 CBS CCDC124 CCDC137 CCDC172 CCDC59 CCDC63 CCDC81 CCL26 CCNA1 CCNB1 CCNB2 CCNE1 CCNF CCNP CCNQ CCT2 CCT3 CCT5 CCT6A CD1D CD300LB CD320 CD70 CD9 CDA CDC123 CDC20 CDC25A CDC45 CDC6 CDCA7L CDCA8 CDHR1 CDK5 CDK7 CDKL4 CDT1 CEBPZ CENATAC CENPA CENPH CENPN CENPP CENPW CEP78 CETN3 CFAP251 CFAP95 CHAC1 CHAC2 CHCHD2 CHCHD3 CHCHD4 CHEK2 CHFR CHORDC1 CHRM5 CHRNB4 CHST12 CHST4 CHST7 CHST8 CKMT1A CKS1B CKS2 CLC CLCN1 CLDN6 CLEC12B CLEC2L CLEC4G CLEC9A CLN6 CLPB CMSS1 CNIH4 CNMD CNR2 COA6 COA7 COL20A1 COL28A1 COMMD4 COMTD1 COX4I1 COX5A COX5B COX6A1 COX7A1 COX7A2 COX7B COX7C COXFA4 CPLX1 CPNE7 CPSF4 CR1L CRB3 CRIP1 CRIPTO CRIPTO3 CRYBA4 CRYBB1 CRYBB3 CRYGB CSH1 CSH2 CTAGE15 CTAGE4 CTH CTPS1 CTRL CTSV CYCS CYP2S1 DAZAP1 DBF4 DCAF4 DCPH1 DCTN5 DCTPP1 DCUN1D5 DCXR DDIT3 DDT DDX25 DDX31 DDX39A DDX4 DDX43 DDX54 DDX56 DENND3 DENR DESI1 DFFA DHX37 DIAPH2 DISP3 DKC1 DLAT DLEU7 DLG3 DLGAP3 DLGAP5 DLL3 DMRTB1 DNAAF11 DNAJA4 DNAJB6 DNAJC11 DNAJC15 DNAJC2 DNAJC25 DNAJC5G DNAJC7 DND1 DNMT3B DNMT3L DNTT DNTTIP2 DOC2A DOCK6 DPH2 DPH6 DPPA2 DPPA3 DPPA4 DPPA5 DRAXIN DRG1 DSCC1 DTX2 DUS1L DUSP5 DYSF EBNA1BP2 EBP EBPL ECE2 ECPAS EFCAB10 EGR4 EIF2S2 EIF3B EIF3I EIF3K EIF3M EIF4A1 EIF5A EIF5AL1 EIF6 ELOC EMC6 EME1 EMG1 EML2 EN1 ENO1 EPHA8 EPHB4 EPO ERCC6L ERP29 ERRFI1 ESCO1 ESRRA ESRRB ETV4 EVPLL EXD1 EXO1 EXOSC1 EXOSC3 EXOSC4 EXOSC5 EXOSC8 F11 F11R F12 F2RL1 FADS3 FAF1 FAM124A FAM131B FAM133A FAM151A FAM228A FAM9C FASTKD1 FASTKD4 FBXO36 FCGBP FDXR FGD4 FGF19 FGF4 FGFR3 FGFR4 FIBCD1 FKBP4 FLAD1 FLVCR1 FMO5 FOSL1 FOXA3 FOXB2 FOXD3 FOXE3 FOXH1 FOXR1 FRAT1 FRAT2 FSCN1 FUNDC1 FXN FXYD4 FXYD5 FZD5 G6PC3 GAB4 GABARAPL1 GABRB3 GAD2 GADD45A GADD45GIP1 GAL GALNT6 GALR2 GAPDH GARIN1B GARIN5A GBX2 GCAT GCGR GCH1 GCM1 GCNA GCNT2 GCSH GDF3 GDPD2 GEMIN2 GEMIN6 GET4 GFPT1 GINS1 GINS3 GJA10 GJB7 GK GK3 GLB1L3 GLDC GLMN GLRX3 GLS2 GLT1D1 GLUD1 GNL2 GNPNAT1 GOT1 GP5 GPC4 GPN3 GPR19 GPR3 GPRC5D GPRC6A GPX2 GRB7 GRK3 GRM4 GRPEL1 GSG1 GSTO1 GSTZ1 GTPBP8 GTSF1 GUCA1A H1-5 H2AC17 H2BC12 H2BW2 H3C14 H3C4 H3C8 HAP1 HASPIN HCAR1 HCCS HCN2 HDGFL1 HDHD5 HELLS HENMT1 HESX1 HK1 HMGA1 HMGB3 HMMR HMX1 HNRNPAB HORMAD1 HOXA1 HOXB1 HOXC13 HPDL HPRT1 HRG HRK HROB HSBP1L1 HSPA4 HSPA9 HSPD1 HSPE1 HTR1D HTR3A HUS1 HUS1B HYAL4 HYKK HYLS1 HYOU1 HYPK ICOSLG IFITM1 IFITM3 IFRD1 IL13RA2 IL23A IL6 ILRUN IMP4 IMPA2 INA INPP5D IQSEC2 IRX4 ISCA1 ISM2 ISOC2 ITLN2 JADE2 JARID2 JPH3 JPT1 KASH5 KAT7 KCNC4 KCNG3 KCNK12 KDF1 KDM7A KGD4 KHDC1L KHDC3L KIF17 KIF2C KLF17 KLHL17 KLRG2 KNG1 KPNA2 KRT18 KTI12 L1TD1 LAGE3 LARGE2 LARP1B LARS1 LCP1 LDHA LDHB LDHD LDLRAP1 LEFTY1 LHFPL4 LHX3 LIG3 LIM2 LIN28A LIN28B LMAN2 LMNB1 LOXHD1 LPCAT1 LPCAT4 LRP4 LRPPRC LRRC34 LRRC47 LRRC56 LRRC61 LRRC69 LRRIQ4 LRWD1 LSM12 LSMEM2 LSR LUZP4 LY6K LYAR LYPLA2 MAD2L2 MAFA MAGOH MAGOHB MALSU1 MAN1C1 MANEAL MAP3K15 MAP4K1 MATK MBD3L2 MCM10 MCM7 MCRIP2 MCUB MCUR1 MDH2 MEIOB MFSD2B MGST1 MICB MID1IP1 MIF MIIP MIS18A MIX23 MKRN1 MLKL MLN MMP15 MMP17 MMP24 MNMIP1 MOG MOSPD1 MPV17L2 MRM1 MRPL11 MRPL12 MRPL14 MRPL15 MRPL16 MRPL17 MRPL18 MRPL2 MRPL20 MRPL21 MRPL22 MRPL23 MRPL27 MRPL32 MRPL37 MRPL38 MRPL39 MRPL4 MRPL41 MRPL42 MRPL47 MRPL48 MRPL51 MRPL58 MRPS12 MRPS15 MRPS17 MRPS23 MRPS24 MRPS30 MRPS33 MRPS34 MRPS5 MRS2 MRTO4 MS4A15 MSH2 MSH6 MSTO1 MT1A MT1E MT1F MT1G MT1H MT1M MT1X MT2A MTFP1 MTFR2 MTHFD1 MTHFD2 MTHFS MTIF2 MTM1 MTOR MUC12 MUC4 MUTYH MYBBP1A MYBL2 MYCBP MYCN MYH13 MYH7B N4BP3 NAA10 NACC1 NANOG NANOGNB NANS NASP NAT16 NATD1 NCAPD3 NCBP2 NCEH1 NCR1 NDUFA12 NDUFA2 NDUFA6 NDUFA8 NDUFA9 NDUFAB1 NDUFAF4 NDUFAF7 NDUFB11 NDUFB2 NDUFB9 NDUFC2 NDUFS5 NDUFS6 NDUFV2 NEFH NEK3 NF2 NFE2 NFE2L3 NFKB2 NGB NGEF NHP2 NIFK NIP7 NIT2 NKX2-8 NLE1 NLRP11 NLRP12 NLRP2 NLRP4 NLRP7 NME1 NME2 NMI NMRK2 NOBOX NOC2L NOC4L NOCT NODAL NOL7 NOP10 NOP16 NOP2 NOP56 NOP58 NOPCHAP1 NPAS1 NPM1 NPPB NPTX2 NR4A3 NR5A1 NR5A2 NRDC NRG1 NRIP3 NRN1L NRROS NSDHL NSMAF NSUN2 NSUN4 NSUN5 NT5C NTMT1 NUDC NUDT1 NUDT15 NUDT5 NUFIP1 NUP205 NUP37 NUP54 NUP88 NUTM1 NUTM2G NXF2 NYX OAZ3 OGDHL OIP5 OLAH OMA1 OMP OOEP OR1E1 OR3A3 ORAI1 ORC1 ORC6 OTOA OTUD1 OVCA2 OVOL2 OXNAD1 OXT PA2G4 PABPC1L2B PACSIN1 PAGE2B PAICS PAK1IP1 PAPOLB PARK7 PARN PARP1 PARS2 PBDC1 PBX4 PCDHA13 PCED1B PCGF6 PCSK1 PCSK5 PDCD2L PDCL2 PDCL3 PDE6G PDF PDGFA PDHA1 PDHB PDIA4 PDK3 PDSS1 PELP1 PES1 PFAS PFDN2 PFDN4 PFDN6 PFKP PFN1 PGAM1 PGAM4 PGD PGM2 PGP PHB1 PHB2 PHC1 PHF5A PHKA1 PHLDA2 PHLDA3 PHOSPHO1 PIF1 PIGL PIK3CB PIM2 PIN4 PINX1 PIPOX PITPNC1 PITPNM2 PIWIL1 PIWIL3 PKD1L1 PKMYT1 PLA2G10 PLAAT3 PLAC8L1 PLAU PLBD1 PLEKHA8 PLEKHB2 PLK1 PLK3 PLK5 PLLP PMAIP1 PNMA5 PNO1 PNPLA5 POC5 PODXL POLR1C POLR2F POLR2H POLR3G POLR3K POMC POMP POP7 POU3F1 POU5F1 POU5F1B PPA1 PPAN PPARGC1B PPIA PPIF PPIH PPM1G PPM1H PPM1N PPP1CC PPP1R14B PPP1R2C PQBP1 PRAMEF1 PRAMEF11 PRAMEF12 PRAMEF2 PRAMEF20 PRAMEF4 PRAMEF6 PRAMEF8 PRB3 PRDM14 PRDM9 PRDX1 PRELID1 PRIM1 PRKACG PRKCG PROCA1 PROCR PRPS2 PRPSAP1 PRR13 PRR19 PRR22 PRR35 PSAT1 PSEN2 PSMA2 PSMA3 PSMA5 PSMB1 PSMB2 PSMB3 PSMB4 PSMB6 PSMB7 PSMC2 PSMC4 PSMD11 PSMD12 PSMG1 PSMG3 PSMG4 PSORS1C2 PSRC1 PSTK PTCD1 PTCH2 PTDSS2 PTGES2 PTMA PTPN12 PTPRR PTRH2 PTTG1 PUM3 PUS1 PUSL1 PWP2 PYGB PYGL PYM1 QRICH2 RAB15 RAB3B RABGGTB RAC3 RAD51 RAD54L RAN RANBP1 RANGAP1 RAP1GAP2 RASGEF1A RASGRP2 RASL10A RBM15 RBM28 RBM8A RBMXL2 RBPJ RBPMS2 RCC1 RCC2 RECQL4 REEP4 REEP6 RELL2 RENBP RESF1 REXO4 RFC2 RGCC RHEBL1 RHOXF1 RHOXF2B RMND1 RMND5B RNASEH1 RND2 RNF125 RNF126 RNF138 RNF181 RNF19B RNF44 ROMO1 RPA3 RPF2 RPGRIP1 RPL11 RPL12 RPL14 RPL24 RPL26 RPL26L1 RPL35 RPL36A RPL37 RPL38 RPL39 RPL39L RPL3L RPL8 RPLP2 RPP25 RPP40 RPS13 RPS14 RPS21 RPS24 RPS3 RPS8 RPSA RPUSD1 RPUSD3 RRAD RRAS2 RRP1 RRP12 RRP7A RRP9 RRS1 RSKR RTBDN RTP3 RUMY1 RUVBL1 RYR1 SACK1D SACK1F SACK1H SAPCD2 SCGB1D2 SDHB SEC14L4 SEC14L5 SEC61G SEH1L SEMA6A SENP2 SEPHS1 SEPHS2 SERPINB9 SERPINE1 SESN2 SET SF3A3 SH2B2 SH2D3A SH2D5 SHC3 SHISA5 SHISAL2A SHOC1 SHOX SHPK SIGIRR SINHCAF SIRT1 SKA3 SLC12A3 SLC16A1 SLC16A10 SLC16A3 SLC16A9 SLC25A16 SLC25A18 SLC25A29 SLC25A3 SLC25A33 SLC25A35 SLC25A38 SLC25A39 SLC25A44 SLC25A47 SLC25A5 SLC27A4 SLC29A2 SLC30A2 SLC35F2 SLC35F6 SLC39A10 SLC3A2 SLC45A4 SLC47A1 SLC4A11 SLC52A1 SLC52A3 SLC5A5 SLC5A6 SLC66A2 SLC66A3 SLC68A1 SLC6A3 SLC6A6 SLC6A8 SLC7A3 SLC8B1 SLCO1B1 SLCO4A1 SLCO5A1 SLIRP SLX1B SLX9 SMAGP SMN2 SNF8 SNRPA SNRPA1 SNRPB SNRPC SNRPD1 SNRPD3 SNRPF SNRPG SNTG2 SNU13 SNX2 SNX24 SNX5 SNX8 SOWAHD SOX15 SOX2 SP8 SPAG5 SPANXC SPATA22 SPATA24 SPATA31D1 SPATS1 SPC25 SPHK1 SPIC SPINK2 SPINT1 SPINT2 SPMAP2 SPMIP9 SPRED2 SPRY4 SPSB2 SPZ1 SRM SRMS SRRD SSB SSBP1 SSU72 SSX2 SSX4 ST8SIA5 STAG3 STAR STC2 STEAP1B STIL STIP1 STK31 STMN1 STOM STOML2 STRBP SUCLA2 SUGT1 SULT1A3 SULT4A1 SUN3 SURF2 SURF6 SUSD2 SUSD3 SV2C SYAP1 SYCP3 SYN2 SYN3 SYNGR3 SYT12 SYT2 TAF12 TAF13 TAF4B TAF6 TAF7L TALDO1 TARS1 TBC1D23 TBC1D7 TBCA TBCD TBPL2 TBXT TCEA1 TCERG1L TCF15 TCF7 TCL1B TCOF1 TDRD1 TDRD6 TDRD9 TEAD4 TEDC1 TENT5B TERF1 TERT TESK2 TESMIN TET1 TEX10 TEX11 TEX13B TEX14 TEX19 TFAP2C TFB1M TFB2M TFCP2L1 TFDP2 TGIF1 TGM7 TGS1 THOC5 TICRR TIGAR TIMCC TIMM10 TIMM13 TIMM44 TIMM50 TIMM8A TIMP4 TJP2 TJP3 TKT TLCD1 TM4SF19 TMC1 TMC7 TMEM154 TMEM160 TMEM183A TMEM31 TMEM41B TMEM52 TMEM69 TMX2 TNFRSF8 TNFSF9 TNNI3 TNNT1 TOE1 TOMM22 TOMM40 TOMM7 TOP1MT TPD52 TPI1 TPO TPRN TPRX1 TPST2 TRAF4 TRIAP1 TRIB3 TRIM28 TRIM43 TRIM49 TRIM58 TRIM60 TRIM61 TRIML2 TRIP13 TRMT1 TRNP1 TRPM2 TSACC TSBP1 TSGA10IP TSKS TSLIG1 TSPAN33 TTC1 TTLL12 TUBA1C TUBA3D TUBB4A TULP2 TXN TXNDC12 TXNDC17 TXNL4A TXNRD1 UBALD2 UBAP2 UBASH3B UBE2C UBE2G1 UBE2S UBE2T UBIAD1 UBQLN1 UCHL3 UGP2 UGT3A2 ULBP1 ULBP2 UMODL1 UMPS UNC13A UNG UPP1 UQCRH UQCRHL USP28 USP32 USP43 USP44 USP6 UTF1 UTP11 UTP14A UTP18 UTP6 UTS2R UXT VAT1 VAV2 VCY VDAC2 VENTX VGF VRK1 VSIG10 VSNL1 WARS1 WDHD1 WDR12 WDR4 WDR5 WDR55 WDR62 WDR74 WDR77 WDR87 WDR97 WIPF3 XRCC2 XTBD1 YARS1 YARS2 YBX2 YEATS4 YIPF4 YRDC ZAR1 ZCCHC9 ZDHHC12 ZDHHC19 ZDHHC23 ZFAND2A ZFP42 ZFP57 ZGRF1 ZIC3 ZMYND19 ZNF100 ZNF101 ZNF138 ZNF157 ZNF165 ZNF208 ZNF215 ZNF232 ZNF257 ZNF273 ZNF280A ZNF296 ZNF394 ZNF398 ZNF483 ZNF492 ZNF525 ZNF552 ZNF560 ZNF57 ZNF578 ZNF589 ZNF593 ZNF600 ZNF675 ZNF676 ZNF680 ZNF682 ZNF695 ZNF696 ZNF716 ZNF878 ZNF90 ZNF92 ZNHIT1 ZSCAN10 ZSCAN2 ZSCAN4 ZSWIM3 ZYG11A
